Gene lists read by software from the paper's tables and supplementary files (Rummagene). Names were converted to human gene symbols, whatever the organism studied; row order is not kept.

Genes (12): ACACA, ADIPOQ, AR, CD36, FABP4, FASN, LEP, LIPE, PLIN1, PNPLA2, RPL32, SLC2A4
Column: main.nxml-Table_2-Target_Gene

Paper: PMC11764633
